Paper: PMC4649936
Source: Rummagene, which extracts columns of genes from supplementary tables. Genes are given as human symbols even where the study used another organism, and not in the table's order.

Column: v1.xml-Table_1-Protein
Genes (17): ALKBH1, CECR2, CITED2, DNMT3A, DNMT3B, DNMT3L, EP300, HDAC4, KAT2A, KDM2B, KDM6A, NAP1L2, PPM1G, SIRT1, SMARCA4, SMARCC1, UTY
